Gene lists read by software from the paper's tables and supplementary files (Rummagene). Names were converted to human gene symbols, whatever the organism studied; row order is not kept.

Genes (12): IL10 PCNA HOXC8 MCM7 VEGFC CA9 HOXC6 CTHRC1 URGCP CISD2 MACC1 PTGS2
Column: cancers-17-01558.nxml-Table_2-Gene_Name

Genes (14): HOXC6 HOXC8 CRABP1 CDKN2A ZIC2 CTHRC1 BCL2 MCM7 ELAVL2 PCNA VEGFA CISD2 CA9 HS6ST2
Column: cancers-17-01558.nxml-Table_4-Hallmark_of_Cancer

Paper: PMC12071559
